Paper: PMC2991560
Gene lists read by software from the paper's tables and supplementary files (Rummagene). Names were converted to human gene symbols, whatever the organism studied; row order is not kept.

Column: v1.xml-Table_1-Gene
Genes (6): WNT11, WNT3, WNT3A, WNT5A, WNT8A, WNT9B
